Paper: PMC8945044
Source: Rummagene, which extracts columns of genes from supplementary tables. Genes are given as human symbols even where the study used another organism, and not in the table's order.

Column: biology-11-00349.nxml--Gene_Name
Caption: Sigma-Aldrich and all other primers from Biomers (Ulm, Germany). Primer sequences are presented in **Table 1**  Human primers used for qPCR analysisTBPDICERCD36NRP1NRP2hsa-miR-200c-3ppre-hsa-miR-200c-3pMMDPPM1FARL2BPFRMD4BRAB11FIP2RDXMSN
Genes (11): RAB11FIP2 RDX TBP MSN NRP1 NRP2 CD36 FRMD4B ARL2BP PPM1F MMD
